Paper: PMC7576129 (part 2 of 2)
Source: Rummagene, which extracts columns of genes from supplementary tables. Genes are given as human symbols even where the study used another organism, and not in the table's order.

Column: 41598_2020_74625_MOESM3_ESM.xlsx-Supp_Table_2-Unnamed_66
Caption: Supplementary Tables
Genes (31): UBR5, UBE2D1, RAC1, VTI1B, SUMO1, MRPL33, UEVLD, TRAPPC6B, YWHAE, VPS28, MSN, MRPL23, SETD7, MRPL1, FABP6, MRPS35, TPR, NELFE, MX2, MTERF3, NECTIN2, EXOSC8, MED6, VPS11, ABRAXAS1, SBDS, NFYC, PABPC1, GLB1, EPHX1, DCAF11

Column: 41598_2020_74625_MOESM3_ESM.xlsx-Supp_Table_2-Unnamed_67
Caption: Supplementary Tables
Genes (28): DCUN1D5, UEVLD, MTERF3, RAP1B, MGST2, FA2H, SQSTM1, RPL9, NOP53, MTO1, RAB11B, UBE2B, COPS9, ESD, VPS37A, TRPM4, MRPS10, PGAM1, URAD, MRPL33, FBL, SUPV3L1, PHETA1, NFYC, VPS28, ZNF593, MRRF, NME1

Column: 41598_2020_74625_MOESM3_ESM.xlsx-Supp_Table_2-Unnamed_68
Caption: Supplementary Tables
Genes (27): FABP3, MRPL1, MX2, FBXL6, RPL14, MYBL1, GNPNAT1, SYTL2, ZC3H12A, OLA1, EXOSC8, PIH1D1, UBE2D1, MTERF3, USP10, RAB2A, RPS11, DDX10, VPS37A, ABRAXAS1, MRPS35, NME1, MRPS10, VPS11, UBE2B, NIPAL2, SRSF7

Column: 41598_2020_74625_MOESM3_ESM.xlsx-Supp_Table_2-Unnamed_69
Caption: Supplementary Tables
Genes (24): MRPL33, FA2H, DDX5, PNP, SSR1, RAC1, MRPS35, OLA1, USP19, FABP6, NME1, FBL, MYBL1, MRRF, OSGEPL1, RSL24D1, FICD, GOLGA7, UBR5, VPS28, VTI1B, TACC3, NARS1, RPL18A

Column: 41598_2020_74625_MOESM3_ESM.xlsx-Supp_Table_2-Unnamed_70
Caption: Supplementary Tables
Genes (25): MRPS10, FBXL6, MYLK, TLR3, RAP1B, GPX1, SUMO1, XPO1, FOXC1, PABPC1, FABP3, TMED10, OSGEPL1, RTF1, NARS1, PHETA1, USP19, POLR2F, NDUFA1, MRRF, DDX56, VPS37A, NRDC, VPS11, RPL22

Column: 41598_2020_74625_MOESM3_ESM.xlsx-Supp_Table_2-Unnamed_71
Caption: Supplementary Tables
Genes (26): SAP30, TMED9, NDUFA1, VPS28, BUD23, OLA1, NAGA, FICD, DEGS1, VIM, VTI1B, FABP6, TMED10, NELFE, ABRAXAS1, G6PD, MRPS35, TLR3, GRHPR, PABPC1, POP4, RPL14, RPL9, YWHAE, PGAM1, MTERF3

Column: 41598_2020_74625_MOESM3_ESM.xlsx-Supp_Table_2-Unnamed_72
Caption: Supplementary Tables
Genes (24): DENND3, PPP1R13L, SENP5, NF2, TPR, PGAM1, PHETA1, NARS1, XPO1, TMOD1, OPTN, NFYC, PIH1D1, RPS11, GSTK1, RPL18A, GGH, FBL, FOXC1, MRRF, ZNF593, VPS37A, MYBL1, VPS11

Column: 41598_2020_74625_MOESM3_ESM.xlsx-Supp_Table_2-Unnamed_73
Caption: Supplementary Tables
Genes (23): ABRAXAS1, TOMM5, YWHAE, SAR1A, FUNDC1, PNP, MTERF3, ZC3H12A, FBXL6, NME1, TRPM4, GSTM1, VPS28, DHTKD1, PRKAA1, NDUFA1, NFU1, RPL22, PIH1D1, PCTP, GLB1, SETD7, NARS1

Column: 41598_2020_74625_MOESM3_ESM.xlsx-Supp_Table_2-Unnamed_74
Caption: Supplementary Tables
Genes (26): TXN2, OAZ1, PNP, XPO1, UBE2D1, MYBL1, OLA1, TOP1, NGLY1, PRKAG2, FICD, ZNF593, GTPBP1, ZC3H12A, MTO1, POLR2F, PDCD10, G6PD, RPL9, SCCPDH, NOP53, NRDC, FBL, ALG9, NELFE, SMYD2

Column: 41598_2020_74625_MOESM3_ESM.xlsx-Supp_Table_2-Unnamed_75
Caption: Supplementary Tables
Genes (25): PRPSAP1, HAGH, POP4, OPTN, UBR5, NARS1, ZNF593, GGH, FOXC1, UBE2D1, NFYC, PGAM1, POLR2F, SPSB1, TPR, NME1, OSTC, FBXL6, YWHAE, GNPDA1, OSGEPL1, MYBL1, RPS11, SCP2, DNAJB6

Column: 41598_2020_74625_MOESM3_ESM.xlsx-Supp_Table_2-Unnamed_76
Caption: Supplementary Tables
Genes (23): GLB1, DUSP7, GNPNAT1, NELFE, FICD, PPP1R13L, SPSB3, POP4, NAGA, TRAPPC6B, PTBP1, G6PD, SAR1A, HBP1, UBR5, NME1, PIH1D1, PDCD10, SCRN3, ZC3H12A, PABPC1, NRDC, USP10

Column: 41598_2020_74625_MOESM3_ESM.xlsx-Supp_Table_2-Unnamed_77
Caption: Supplementary Tables
Genes (22): USP10, PGAM1, SCCPDH, RBM39, SQSTM1, PNP, NFYC, PPP1R13L, TUBA8, SEC13, VHL, NARS1, PFDN1, HMGCL, GGH, PRKAA1, FOXC1, EBAG9, OAZ1, NOP53, GOLGA7, PCTP

Column: 41598_2020_74625_MOESM3_ESM.xlsx-Supp_Table_2-Unnamed_78
Caption: Supplementary Tables
Genes (23): FTH1, PSAP, RCL1, GNPDA1, PGAM1, NME1, OSTC, EEF1A1, GPX1, SERPINB1, OLA1, PRKAG2, USP19, SUMO1, HOXD3, VIM, PIH1D1, UBE2B, NDUFA1, GLB1, PRKAA1, PFN2, SCP2

Column: 41598_2020_74625_MOESM3_ESM.xlsx-Supp_Table_2-Unnamed_79
Caption: Supplementary Tables
Genes (22): PRPSAP1, VIM, NELFE, PIH1D1, SUMO3, PRKAG2, ZC3H12A, IGF2, GNPNAT1, UBE2D1, NOP53, PNP, SLC25A12, OSGEPL1, SCRN3, PSMB7, REXO2, EEF2, GTPBP1, PABPC1, OAZ1, FUNDC1

Column: 41598_2020_74625_MOESM3_ESM.xlsx-Supp_Table_2-Unnamed_80
Caption: Supplementary Tables
Genes (20): PNP, POLR2F, OSTC, RNGTT, PSMC3, ILF3, NFYC, ZC3H12A, GNPDA1, GOLGA7, PLS3, SLC35B4, PCTP, HADHA, G6PD, PRPSAP1, TLR3, SEC13, PTBP1, VIM

Column: 41598_2020_74625_MOESM3_ESM.xlsx-Supp_Table_2-Unnamed_81
Caption: Supplementary Tables
Genes (19): HBP1, POP4, VPS11, TOP1, NME1, IMMP1L, GNPNAT1, RBM39, PGAM1, PTTG1IP, GGH, RPL14, PTBP1, EIF1AD, SNUPN, SERPINB1, GPX1, PABPC1, POLR2F

Column: 41598_2020_74625_MOESM3_ESM.xlsx-Supp_Table_2-Unnamed_82
Caption: Supplementary Tables
Genes (20): SLC25A12, RCL1, VPS28, GRHPR, RBM39, POSTN, GLB1, PPP1R13L, PIH1D1, SQSTM1, OAZ1, GOLGA7, TRPM4, ELP5, IMPDH2, NECTIN2, HMGCL, PCMT1, RPL18A, PCTP

Column: 41598_2020_74625_MOESM3_ESM.xlsx-Supp_Table_2-Unnamed_83
Caption: Supplementary Tables
Genes (20): REXO2, UBE2B, PRKAA1, VPS37A, PGAM1, PNP, SLC35B4, NOP53, RAB11B, SRP14, PCTP, IQGAP3, RPL22, RCL1, GPX1, OLA1, PRDX3, GSTK1, HOXD3, ELP6

Column: 41598_2020_74625_MOESM3_ESM.xlsx-Supp_Table_2-Unnamed_84
Caption: Supplementary Tables
Genes (20): RPL9, PRKAA1, SRP72, RAB2A, GNPDA1, KIN, VTI1B, HSD17B8, UBE2D1, OSGEPL1, REXO2, SNUPN, POLR2F, GRHPR, PIH1D1, PRKAG2, ENTPD8, PGAM1, GSTM1, RNGTT

Column: 41598_2020_74625_MOESM3_ESM.xlsx-Supp_Table_2-Unnamed_85
Caption: Supplementary Tables
Genes (20): RPL14, SRSF7, RPS11, HSD3B2, EPB41L3, BUD23, PNP, PPP1R13L, SQSTM1, PSMD4, RAC1, PRPSAP1, RNGTT, PABPC1, PHPT1, LSM10, GNPNAT1, GSTK1, GTPBP1, UBR5

Column: 41598_2020_74625_MOESM3_ESM.xlsx-Supp_Table_2-Unnamed_86
Caption: Supplementary Tables
Genes (21): RPL18A, PNP, POLR2F, EPHX1, PTBP1, PRKAA1, YWHAE, PSMD9, GOLGA7, LYPLA1, IDH3B, SRP14, CNOT9, RPL14, GSTM1, UBXN7, HADHA, PTGES, SSR1, RAP1B, PGAM1

Column: 41598_2020_74625_MOESM3_ESM.xlsx-Supp_Table_2-Unnamed_87
Caption: Supplementary Tables
Genes (19): NECTIN2, PIH1D1, MAFB, PRKAG2, SSR2, RPL14, SRP72, PRDX3, GTPBP1, EPS8L1, PPP1R13L, RTF1, GPX1, RPL18A, RBM39, UEVLD, HAGH, IGF2, RPL22

Column: 41598_2020_74625_MOESM3_ESM.xlsx-Supp_Table_2-Unnamed_88
Caption: Supplementary Tables
Genes (19): MAPK3, ILF3, HADHA, SRSF7, USP10, PNP, RCL1, RAB2A, GPX7, HBP1, RNGTT, RPL9, PRKAA1, PRPSAP1, ESD, SAP30, RPL18A, STON1, RPL22

Column: 41598_2020_74625_MOESM3_ESM.xlsx-Supp_Table_2-Unnamed_89
Caption: Supplementary Tables
Genes (19): SBDS, RPL14, SYTL2, USP19, MCRS1, IMMP1L, RPS11, RPL9, HAGH, GRHPR, EXOC2, REXO2, HMGCL, PTGES, SSR1, RAC1, PRKAG2, POLR2F, RPL22

Column: 41598_2020_74625_MOESM3_ESM.xlsx-Supp_Table_2-Unnamed_90
Caption: Supplementary Tables
Genes (20): RPL9, GSTK1, RPS11, RCL1, SSR2, POP4, HBP1, HOXD3, PRSS27, MDH1, SCD, CNOT9, RNGTT, TMC6, RPL18A, EXOC7, IMPA1, VHL, RBM39, PRPSAP1

Column: 41598_2020_74625_MOESM3_ESM.xlsx-Supp_Table_2-Unnamed_91
Caption: Supplementary Tables
Genes (19): CNOT9, TMED10, STON1, RPL22, EXOSC8, VPS28, PSAP, HMGCL, SETD7, RNGTT, RPL14, RPS11, RTF1, HSD17B8, IMPDH2, GSTM1, PPP1R13L, MED22, PTGES

Column: 41598_2020_74625_MOESM3_ESM.xlsx-Supp_Table_2-Unnamed_92
Caption: Supplementary Tables
Genes (19): TMED9, MRPL23, RPL14, PRKAA1, PSMB7, SAR1A, RBM39, RTF1, IQGAP3, HOXD3, FA2H, HSD3B2, RPL18A, GTPBP1, SLTM, MED6, SAP30, VPS37A, SYTL2

Column: 41598_2020_74625_MOESM3_ESM.xlsx-Supp_Table_2-Unnamed_93
Caption: Supplementary Tables
Genes (19): SAP30, RPL22, TMEM167A, KIN, PRKAG2, IDH3B, TMC6, RNGTT, FABP3, RPL9, SBDS, SMYD2, WDR20, HADHA, PSMC3, MGST2, RPL18A, HSD17B8, RSL24D1

Column: 41598_2020_74625_MOESM3_ESM.xlsx-Supp_Table_2-Unnamed_94
Caption: Supplementary Tables
Genes (20): RTF1, RPS11, TMEM230, SBDS, TMED10, FABP6, PRPSAP1, HSD3B2, SCCPDH, SCD, MKRN2, IGF2, PSMD4, RPL22, SNUPN, HAGH, YWHAE, RPL14, RPL9, LSM10

Column: 41598_2020_74625_MOESM3_ESM.xlsx-Supp_Table_2-Unnamed_95
Caption: Supplementary Tables
Genes (20): RPS11, MRPL23, PTBP1, RPL18A, MRPL1, IDH3B, TOMM5, TMED9, SAP30, ILF3, SRSF12, HBP1, SETD7, PHETA1, ZAP70, SCP2, PSMD9, SCD, LYPLA1, CNOT9

Column: 41598_2020_74625_MOESM3_ESM.xlsx-Supp_Table_2-Unnamed_96
Caption: Supplementary Tables
Genes (20): TMEM167A, RAB11B, MRPL33, IMMP1L, CNOT9, RPL22, RSL24D1, SETD7, MAFB, IGF2, RBM39, TPR, ABRAXAS1, HMGCL, ZC3H12A, RPL9, SAR1A, SLTM, SCRN3, SRSF7

Column: 41598_2020_74625_MOESM3_ESM.xlsx-Supp_Table_2-Unnamed_97
Caption: Supplementary Tables
Genes (18): SMYD2, RPS11, MAPK3, RCL1, IMPA1, TMEM230, RAB2A, HOXD3, SEC13, SLTM, MRPS10, SBDS, SS18, RTF1, TRAPPC6B, FBL, MRPL23, ILF3

Column: 41598_2020_74625_MOESM3_ESM.xlsx-Supp_Table_2-Unnamed_98
Caption: Supplementary Tables
Genes (18): SNUPN, SUMO1, HSD17B8, SERPINB1, FBLN5, TRPM4, RAC1, TOMM5, CNOT9, SMYD2, IMPDH2, MCRS1, IMMP1L, SAP30, MRPS35, REXO2, RPL9, SCP2

Column: 41598_2020_74625_MOESM3_ESM.xlsx-Supp_Table_2-Unnamed_99
Caption: Supplementary Tables
Genes (19): UBE2D1, IMPA1, RPS11, FBXL6, IQGAP3, SNUPN, SEC13, SBDS, MDH1, HSD3B2, RNGTT, RSL24D1, SLC25A12, MRRF, SUPV3L1, SCD, SRSF12, TPR, RMND5B

Column: 41598_2020_74625_MOESM3_ESM.xlsx-Supp_Table_2-Unnamed_100
Caption: Supplementary Tables
Genes (18): FICD, SRSF7, ITPKC, MTERF3, IDH3B, RTF1, TATDN3, SCD, SRSF12, IMPDH2, UEVLD, TRAPPC6B, RNGTT, SLC35B4, RPL14, MED22, SCP2, CNOT9

Column: 41598_2020_74625_MOESM3_ESM.xlsx-Supp_Table_2-Unnamed_101
Caption: Supplementary Tables
Genes (18): RPL18A, IQGAP3, VPS11, MTO1, SETD7, SNUPN, RSL24D1, IGF2, KIN, RPL14, FOXC1, MED6, THG1L, SRSF7, SAP30, TRPM4, SCP2, SS18

Column: 41598_2020_74625_MOESM3_ESM.xlsx-Supp_Table_2-Unnamed_102
Caption: Supplementary Tables
Genes (19): RTF1, THUMPD1, MGST2, MYBL1, ITPKC, SETD7, ILF3, SCD, VPS28, SQSTM1, LSM10, SUMO1, FTH1, SMYD2, RPL18A, SLTM, SS18, UBE2B, RPL22

Column: 41598_2020_74625_MOESM3_ESM.xlsx-Supp_Table_2-Unnamed_103
Caption: Supplementary Tables
Genes (19): LYPLA1, SRP14, SAP30, SMYD2, SUPV3L1, TKT, MRPL23, SLTM, SUMO1, RPL22, MYLK, SCP2, SNUPN, KIN, MKRN2, IMMP1L, FTL, VPS37A, UBE2D1

Column: 41598_2020_74625_MOESM3_ESM.xlsx-Supp_Table_2-Unnamed_104
Caption: Supplementary Tables
Genes (19): SQSTM1, MAFB, FUNDC1, SCD, MRPL1, SETD7, SS18, SRP72, TOP1, UEVLD, RPL9, SUPV3L1, IMPA1, VTI1B, NAGA, MRPL23, TATDN3, SMYD2, LSM10

Column: 41598_2020_74625_MOESM3_ESM.xlsx-Supp_Table_2-Unnamed_105
Caption: Supplementary Tables
Genes (19): IMPDH2, SLC25A12, THG1L, MRPL33, RPS11, SNUPN, G6PD, NARS1, LYPLA1, TKT, MAPK3, SRSF7, SCP2, XPO1, TATDN3, VPS11, SRSF12, RPL9, UBE2B

Column: 41598_2020_74625_MOESM3_ESM.xlsx-Supp_Table_2-Unnamed_106
Caption: Supplementary Tables
Genes (19): YWHAE, THG1L, MAFB, RPS11, VPS28, MRPS10, SLTM, IQGAP3, SSR1, GGH, SETD7, THUMPD1, NDUFA1, SRSF12, TOP1, MCRS1, UBR5, SS18, CNOT9

Column: 41598_2020_74625_MOESM3_ESM.xlsx-Supp_Table_2-Unnamed_107
Caption: Supplementary Tables
Genes (17): NELFE, MRPS35, SLC25A12, SMYD2, STAG2, GLB1, URAD, THUMPD1, TKT, ISOC2, VPS37A, MDH1, SSR2, MAPK3, SRSF7, RSL24D1, ZNF593

Column: 41598_2020_74625_MOESM3_ESM.xlsx-Supp_Table_2-Unnamed_108
Caption: Supplementary Tables
Genes (16): VTI1B, MRRF, RTF1, MCRS1, SLTM, NFYC, MED22, USP10, TKT, SS18, URM1, ITPKC, SUMO1, TOP1, STON1, NOP53

Column: 41598_2020_74625_MOESM3_ESM.xlsx-Supp_Table_2-Unnamed_109
Caption: Supplementary Tables
Genes (16): UBE2B, NGLY1, KIN, MDH1, XPO1, MED6, SAP30, MTERF3, VGLL4, TOP1, SMYD2, USP10, GNA15, TKT, SUMO1, SUPV3L1

Column: 41598_2020_74625_MOESM3_ESM.xlsx-Supp_Table_2-Unnamed_110
Caption: Supplementary Tables
Genes (17): MGST2, GNB1L, UBE2B, BUD23, SS18, SBDS, SCD, MED22, UBR5, VGLL4, TOP1, LSM10, YWHAE, SUPV3L1, SYTL2, NME1, MTO1

Column: 41598_2020_74625_MOESM3_ESM.xlsx-Supp_Table_2-Unnamed_111
Caption: Supplementary Tables
Genes (17): SCRN3, MED6, UBR5, ZNF593, TKT, WBP4, TATDN3, LYPLA1, TMC6, URAD, MYBL1, SCD, ZC3H12A, NRDC, GNPDA1, MKRN2, TACC3

Column: 41598_2020_74625_MOESM3_ESM.xlsx-Supp_Table_2-Unnamed_112
Caption: Supplementary Tables
Genes (16): BUD23, MGST2, TOP1, USP10, THG1L, URM1, SETD7, MYLK, SENP5, ZNF214, OAZ1, TMED10, MRPL1, GNPNAT1, URAD, MAFB

Column: 41598_2020_74625_MOESM3_ESM.xlsx-Supp_Table_2-Unnamed_113
Caption: Supplementary Tables
Genes (16): GOLGA7, MRPL33, ZC3H12A, MKRN2, MAPK3, ZNF226, USP10, VGLL4, URAD, SLTM, NAGA, URM1, THUMPD1, OLA1, SETD7, TMED9

Column: 41598_2020_74625_MOESM3_ESM.xlsx-Supp_Table_2-Unnamed_114
Caption: Supplementary Tables
Genes (15): GPX1, BUD23, TMEM167A, TKT, USP10, MCRS1, SMYD2, TMED10, NARS1, MRPL1, ZNF572, OSGEPL1, MRPS10, ZNF214, VGLL4

Column: 41598_2020_74625_MOESM3_ESM.xlsx-Supp_Table_2-Unnamed_115
Caption: Supplementary Tables
Genes (16): ZNF226, MRPL33, OSTC, TOP1, SNUPN, SPSB1, TMED9, VGLL4, GPX7, TMEM230, WBP4, MDH1, ZC3H12A, NDUFA1, ZNF574, MRPS35

Column: 41598_2020_74625_MOESM3_ESM.xlsx-Supp_Table_2-Unnamed_116
Caption: Supplementary Tables
Genes (16): MRRF, SRSF12, ZNF593, SPSB3, MRPS10, UBE2B, PABPC1, ZNF214, WBP4, TMOD1, GRHPR, NELFE, BUD23, ZNF572, TOMM5, MED22

Column: 41598_2020_74625_MOESM3_ESM.xlsx-Supp_Table_2-Unnamed_117
Caption: Supplementary Tables
Genes (15): MED6, ZNF574, ZC3H12A, ZNF226, MTERF3, GSTK1, PCMT1, MRPS35, TOMM5, UBR5, SRSF7, SQSTM1, TPR, BUD23, NFYC

Column: 41598_2020_74625_MOESM3_ESM.xlsx-Supp_Table_2-Unnamed_118
Caption: Supplementary Tables
Genes (15): ZNF214, ZC3H12A, TRAPPC6B, URAD, ZNF572, MTO1, GSTM1, PCTP, SS18, ZNF593, NGLY1, METTL5, MRRF, SUMO1, TOP1

Column: 41598_2020_74625_MOESM3_ESM.xlsx-Supp_Table_2-Unnamed_119
Caption: Supplementary Tables
Genes (14): SUMO3, ZNF214, MGST2, TRPM4, URM1, ZNF574, GTPBP1, MYBL1, ZNF226, NME1, PGAM1, SUMO1, TPR, MTERF3

Column: 41598_2020_74625_MOESM3_ESM.xlsx-Supp_Table_2-Unnamed_120
Caption: Supplementary Tables
Genes (14): MYLK, TRAPPC6B, ZNF226, PHPT1, TKT, ZNF593, HADHA, MKRN2, USP10, MTO1, ZNF572, SUPV3L1, NRDC, UBE2B

Column: 41598_2020_74625_MOESM3_ESM.xlsx-Supp_Table_2-Unnamed_121
Caption: Supplementary Tables
Genes (13): ZNF574, TRPM4, OLA1, TLR3, ZNF572, TATDN3, VGLL4, NAGA, UBE2D1, HAGH, MYBL1, PIH1D1, MRPL1

Column: 41598_2020_74625_MOESM3_ESM.xlsx-Supp_Table_2-Unnamed_122
Caption: Supplementary Tables
Genes (13): TOP1, NARS1, MRPL33, PNP, ZNF574, ZNF593, WBP4, MYLK, TUBA8, THG1L, OSGEPL1, HAMP, UEVLD

Column: 41598_2020_74625_MOESM3_ESM.xlsx-Supp_Table_2-Unnamed_123
Caption: Supplementary Tables
Genes (12): UMOD, MRPS10, POLR2F, OSTC, UBE2B, HBP1, THUMPD1, ZNF593, TRPM4, BUD23, NAT1, NAGA

Column: 41598_2020_74625_MOESM3_ESM.xlsx-Supp_Table_2-Unnamed_124
Caption: Supplementary Tables
Genes (11): HMGCL, VPS11, TXN2, UBE2D1, NARS1, MRPS35, PABPC1, TKT, NDUFA1, POP4, ZC3H12A

Column: 41598_2020_74625_MOESM3_ESM.xlsx-Supp_Table_2-Unnamed_125
Caption: Supplementary Tables
Genes (11): HOXD3, NDUFA1, VHL, ZNF214, VPS28, MRRF, NELFE, PCMT1, TOP1, PPP1R13L, UBE2B

Column: 41598_2020_74625_MOESM3_ESM.xlsx-Supp_Table_2-Unnamed_126
Caption: Supplementary Tables
Genes (11): PCTP, ZNF226, PRDX3, VPS37A, UBE2B, UBE2D1, NELFE, NFU1, HSD17B8, MTERF3, VIM

Column: 41598_2020_74625_MOESM3_ESM.xlsx-Supp_Table_2-Unnamed_127
Caption: Supplementary Tables
Genes (9): MTO1, NFYC, PFKFB4, VTI1B, HSD3B2, PRKAA1, ZNF572, VPS11, UBR5

Column: 41598_2020_74625_MOESM3_ESM.xlsx-Supp_Table_2-Unnamed_128
Caption: Supplementary Tables
Genes (10): NGLY1, IDH3B, VPS28, URAD, XPO1, ZNF574, PGAM1, MYBL1, PRKAG2, UBXN7

Column: 41598_2020_74625_MOESM3_ESM.xlsx-Supp_Table_2-Unnamed_129
Caption: Supplementary Tables
Genes (10): URM1, IGF2, VPS37A, PHPT1, PRPSAP1, NME1, YWHAE, UEVLD, ZNF593, MYLK

Column: 41598_2020_74625_MOESM3_ESM.xlsx-Supp_Table_2-Unnamed_130
Caption: Supplementary Tables
Genes (10): USP10, NAGA, OAZ1, VTI1B, ZAP70, NRDC, PIH1D1, IL20RA, PRSS27, URAD

Column: 41598_2020_74625_MOESM3_ESM.xlsx-Supp_Table_2-Unnamed_131
Caption: Supplementary Tables
Genes (10): BUD23, PLCXD1, IL21R, OAZ1, VGLL4, NARS1, USP10, ZNF593, OLA1, PSAP

Column: 41598_2020_74625_MOESM3_ESM.xlsx-Supp_Table_2-Unnamed_132
Caption: Supplementary Tables
Genes (9): IL6R, OLA1, NAT1, WBP4, PNP, XPO1, OPTN, PSMB7, USP19

Column: 41598_2020_74625_MOESM3_ESM.xlsx-Supp_Table_2-Unnamed_133
Caption: Supplementary Tables
Genes (8): NDUFA1, OSGEPL1, PSMC3, BUD23, YWHAE, VHL, POLR2F, IL7

Column: 41598_2020_74625_MOESM3_ESM.xlsx-Supp_Table_2-Unnamed_134
Caption: Supplementary Tables
Genes (7): NELFE, ZC3H12A, ILF3, POP4, VPS28, PSMD4, OSTC

Column: 41598_2020_74625_MOESM3_ESM.xlsx-Supp_Table_2-Unnamed_135
Caption: Supplementary Tables
Genes (8): PPP1R13L, PSMD9, NFU1, ZNF593, PABPC1, IMMP1L, ZNF214, VPS37A

Column: 41598_2020_74625_MOESM3_ESM.xlsx-Supp_Table_2-Unnamed_136
Caption: Supplementary Tables
Genes (7): PCMT1, PTBP1, IMPA1, ZNF226, NFYC, PRDX3, WDR20

Column: 41598_2020_74625_MOESM3_ESM.xlsx-Supp_Table_2-Unnamed_137
Caption: Supplementary Tables
Genes (7): ZNF572, IMPACT, PCTP, YWHAE, PRKAA1, RAB11B, NGLY1

Column: 41598_2020_74625_MOESM3_ESM.xlsx-Supp_Table_2-Unnamed_138
Caption: Supplementary Tables
Genes (7): ZNF574, PFKFB4, RAB2A, PRKAG2, ZAP70, IMPDH2, NME1

Column: 41598_2020_74625_MOESM3_ESM.xlsx-Supp_Table_2-Unnamed_139
Caption: Supplementary Tables
Genes (7): ZNF593, NRDC, PGAM1, PRPSAP1, RAC1, IQGAP3, ZC3H12A

Column: 41598_2020_74625_MOESM3_ESM.xlsx-Supp_Table_2-Unnamed_140
Caption: Supplementary Tables
Genes (5): PRSS27, PHPT1, OAZ1, RBM39, ITPKC

Column: 41598_2020_74625_MOESM3_ESM.xlsx-Supp_Table_2-Unnamed_141
Caption: Supplementary Tables
Genes (5): PIH1D1, OGFOD3, KIN, PSAP, RCL1

Column: 41598_2020_74625_MOESM3_ESM.xlsx-Supp_Table_2-Unnamed_142
Caption: Supplementary Tables
Genes (6): PNP, LLPH, OLA1, REXO2, PSMB7, PLCXD1

Column: 41598_2020_74625_MOESM3_ESM.xlsx-Supp_Table_2-Unnamed_143
Caption: Supplementary Tables
Genes (6): PNP, RMND5B, OPTN, LSM10, POLR2F, PSMC3

Column: 41598_2020_74625_MOESM3_ESM.xlsx-Supp_Table_2-Unnamed_144
Caption: Supplementary Tables
Genes (6): RNGTT, POP4, LYPLA1, PSMD4, OSGEPL1, POLR2F

Column: 41598_2020_74625_MOESM3_ESM.xlsx-Supp_Table_2-Unnamed_145
Caption: Supplementary Tables
Genes (6): POP4, OSTC, PPP1R13L, PSMD9, RPL14, MAFB

Column: 41598_2020_74625_MOESM3_ESM.xlsx-Supp_Table_2-Unnamed_146
Caption: Supplementary Tables
Genes (6): PPP1R13L, PRDX1, RPL18A, PTBP1, MAPK3, PABPC1

Column: 41598_2020_74625_MOESM3_ESM.xlsx-Supp_Table_2-Unnamed_147
Caption: Supplementary Tables
Genes (5): MCRS1, PTGES, RPL22, PRDX3, PCMT1

Column: 41598_2020_74625_MOESM3_ESM.xlsx-Supp_Table_2-Unnamed_148
Caption: Supplementary Tables
Genes (5): MRPL23, MDH1, PCTP, PRKAA1, PTGR2

Column: 41598_2020_74625_MOESM3_ESM.xlsx-Supp_Table_2-Unnamed_149
Caption: Supplementary Tables
Genes (5): PFKFB4, RAB11B, RPL9, MED22, PRKAG2

Column: 41598_2020_74625_MOESM3_ESM.xlsx-Supp_Table_2-Unnamed_150
Caption: Supplementary Tables
Genes (5): RPS11, PRPSAP1, RAB2A, PGAM1, MED6

Column: 41598_2020_74625_MOESM3_ESM.xlsx-Supp_Table_2-Unnamed_151
Caption: Supplementary Tables
Genes (6): PHPT1, PSAP, RAC1, PRSS27, MGST2, CNOT9

Column: 41598_2020_74625_MOESM3_ESM.xlsx-Supp_Table_2-Unnamed_152
Caption: Supplementary Tables
Genes (6): RBM39, MICU2, PSAP, RSL24D1, PIH1D1, PSMB7

Column: 41598_2020_74625_MOESM3_ESM.xlsx-Supp_Table_2-Unnamed_153
Caption: Supplementary Tables
Genes (6): RCL1, PLCXD1, MKRN2, RTF1, PSMB7, PSMC3

Column: 41598_2020_74625_MOESM3_ESM.xlsx-Supp_Table_2-Unnamed_154
Caption: Supplementary Tables
Genes (6): MRPL1, PSMC3, PNP, REXO2, PSMD4, SAP30

Column: 41598_2020_74625_MOESM3_ESM.xlsx-Supp_Table_2-Unnamed_155
Caption: Supplementary Tables
Genes (6): PSMD9, PSMD4, RMND5B, SBDS, MRPL33, POLR2F

Column: 41598_2020_74625_MOESM3_ESM.xlsx-Supp_Table_2-Unnamed_156
Caption: Supplementary Tables
Genes (6): PTBP1, PSMD9, MRPS10, POP4, RNGTT, SCD

Column: 41598_2020_74625_MOESM3_ESM.xlsx-Supp_Table_2-Unnamed_157
Caption: Supplementary Tables
Genes (6): MRPS35, PTBP1, RPL14, PTGES, SCRN3, PPP1R13L

Column: 41598_2020_74625_MOESM3_ESM.xlsx-Supp_Table_2-Unnamed_158
Caption: Supplementary Tables
Genes (6): PTGES, MRRF, SENP5, PRDX1, RPL18A, PTGR2

Column: 41598_2020_74625_MOESM3_ESM.xlsx-Supp_Table_2-Unnamed_159
Caption: Supplementary Tables
Genes (6): SETD7, RPL22, PTGR2, RAB11B, PRDX3, MSN

Column: 41598_2020_74625_MOESM3_ESM.xlsx-Supp_Table_2-Unnamed_160
Caption: Supplementary Tables
Genes (6): MRPL23, RAB2A, RAB11B, MTERF3, PRKAA1, SLTM

Column: 41598_2020_74625_MOESM3_ESM.xlsx-Supp_Table_2-Unnamed_161
Caption: Supplementary Tables
Genes (6): RPL9, RAC1, PRKAG2, RAB2A, SMYD2, MTO1

Column: 41598_2020_74625_MOESM3_ESM.xlsx-Supp_Table_2-Unnamed_162
Caption: Supplementary Tables
Genes (6): MUSTN1, RBM39, RAC1, SNUPN, PRPSAP1, RPS11

Column: 41598_2020_74625_MOESM3_ESM.xlsx-Supp_Table_2-Unnamed_163
Caption: Supplementary Tables
Genes (6): MX2, SPSB1, PRSS27, RBM39, RCL1, CNOT9

Column: 41598_2020_74625_MOESM3_ESM.xlsx-Supp_Table_2-Unnamed_164
Caption: Supplementary Tables
Genes (6): RCL1, PSAP, REXO2, RSL24D1, MYBL1, SPSB3

Column: 41598_2020_74625_MOESM3_ESM.xlsx-Supp_Table_2-Unnamed_165
Caption: Supplementary Tables
Genes (6): PSMB7, RTF1, SQSTM1, REXO2, RMND5B, COPS9

Column: 41598_2020_74625_MOESM3_ESM.xlsx-Supp_Table_2-Unnamed_166
Caption: Supplementary Tables
Genes (6): SAP30, PSMC3, RNGTT, SRSF12, RMND5B, MYLK

Column: 41598_2020_74625_MOESM3_ESM.xlsx-Supp_Table_2-Unnamed_167
Caption: Supplementary Tables
Genes (6): SRSF7, SBDS, PSMD4, RNGTT, RPL14, NAGA

Column: 41598_2020_74625_MOESM3_ESM.xlsx-Supp_Table_2-Unnamed_168
Caption: Supplementary Tables
Genes (6): SS18, PSMD9, NARS1, RPL14, SCD, RPL18A

Column: 41598_2020_74625_MOESM3_ESM.xlsx-Supp_Table_2-Unnamed_169
Caption: Supplementary Tables
Genes (6): SCP2, RPL18A, PTBP1, SUMO1, RPL22, NAT1

Column: 41598_2020_74625_MOESM3_ESM.xlsx-Supp_Table_2-Unnamed_170
Caption: Supplementary Tables
Genes (6): SUMO3, SCRN3, PTGES, RPL22, NDUFA1, MRPL23

Column: 41598_2020_74625_MOESM3_ESM.xlsx-Supp_Table_2-Unnamed_171
Caption: Supplementary Tables
Genes (6): SENP5, RPL9, MRPL23, NELFE, PTGR2, SUPV3L1

Column: 41598_2020_74625_MOESM3_ESM.xlsx-Supp_Table_2-Unnamed_172
Caption: Supplementary Tables
Genes (6): NF2, SETD7, RPL9, RAB11B, TATDN3, RPS11

Column: 41598_2020_74625_MOESM3_ESM.xlsx-Supp_Table_2-Unnamed_173
Caption: Supplementary Tables
Genes (6): SLC25A12, CNOT9, NFU1, RAB2A, THG1L, RPS11

Column: 41598_2020_74625_MOESM3_ESM.xlsx-Supp_Table_2-Unnamed_174
Caption: Supplementary Tables
Genes (6): THUMPD1, RAC1, SLTM, NFYC, RSL24D1, CNOT9

Column: 41598_2020_74625_MOESM3_ESM.xlsx-Supp_Table_2-Unnamed_175
Caption: Supplementary Tables
Genes (6): NGLY1, RSL24D1, RTF1, RBM39, SMYD2, TKT

Column: 41598_2020_74625_MOESM3_ESM.xlsx-Supp_Table_2-Unnamed_176
Caption: Supplementary Tables
Genes (6): TLR3, SNUPN, RTF1, SAP30, RCL1, NKIRAS2

Column: 41598_2020_74625_MOESM3_ESM.xlsx-Supp_Table_2-Unnamed_177
Caption: Supplementary Tables
Genes (6): REXO2, NME1, SBDS, SAP30, SPSB1, TOP1

Column: 41598_2020_74625_MOESM3_ESM.xlsx-Supp_Table_2-Unnamed_178
Caption: Supplementary Tables
Genes (6): SBDS, NRDC, TRPM4, SPSB3, SCD, RMND5B

Column: 41598_2020_74625_MOESM3_ESM.xlsx-Supp_Table_2-Unnamed_179
Caption: Supplementary Tables
Genes (6): SCP2, TXN2, OAZ1, SQSTM1, RNGTT, SCD

Column: 41598_2020_74625_MOESM3_ESM.xlsx-Supp_Table_2-Unnamed_180
Caption: Supplementary Tables
Genes (6): SRSF12, SENP5, OLA1, SCP2, UBE2B, RPL14

Column: 41598_2020_74625_MOESM3_ESM.xlsx-Supp_Table_2-Unnamed_181
Caption: Supplementary Tables
Genes (6): SCRN3, UBE2D1, OPTN, SRSF7, SETD7, RPL18A

Column: 41598_2020_74625_MOESM3_ESM.xlsx-Supp_Table_2-Unnamed_182
Caption: Supplementary Tables
Genes (6): OSGEPL1, UBR5, SLC25A12, RPL22, SS18, SENP5

Column: 41598_2020_74625_MOESM3_ESM.xlsx-Supp_Table_2-Unnamed_183
Caption: Supplementary Tables
Genes (6): UBXN7, MRPL23, SLTM, SUMO1, OSTC, SETD7

Column: 41598_2020_74625_MOESM3_ESM.xlsx-Supp_Table_2-Unnamed_184
Caption: Supplementary Tables
Genes (6): SLC25A12, SUMO3, UEVLD, SMYD2, PABPC1, RPL9

Column: 41598_2020_74625_MOESM3_ESM.xlsx-Supp_Table_2-Unnamed_185
Caption: Supplementary Tables
Genes (6): SUPV3L1, URAD, SLTM, RPS11, PCMT1, SNUPN

Column: 41598_2020_74625_MOESM3_ESM.xlsx-Supp_Table_2-Unnamed_186
Caption: Supplementary Tables
Genes (6): SPSB1, PCTP, SMYD2, CNOT9, TATDN3, URM1

Column: 41598_2020_74625_MOESM3_ESM.xlsx-Supp_Table_2-Unnamed_187
Caption: Supplementary Tables
Genes (6): RSL24D1, SNUPN, PDCD10, USP10, SPSB3, THG1L

Column: 41598_2020_74625_MOESM3_ESM.xlsx-Supp_Table_2-Unnamed_188
Caption: Supplementary Tables
Genes (6): SPSB1, PDCD5, SQSTM1, THUMPD1, RTF1, USP19

Column: 41598_2020_74625_MOESM3_ESM.xlsx-Supp_Table_2-Unnamed_189
Caption: Supplementary Tables
Genes (6): SRSF12, SPSB3, SAP30, TKT, VGLL4, PFDN1

Column: 41598_2020_74625_MOESM3_ESM.xlsx-Supp_Table_2-Unnamed_190
Caption: Supplementary Tables
Genes (6): VHL, PFKFB4, SQSTM1, SBDS, SRSF7, TLR3

Column: 41598_2020_74625_MOESM3_ESM.xlsx-Supp_Table_2-Unnamed_191
Caption: Supplementary Tables
Genes (6): PFN2, SS18, TOP1, VPS28, SRSF12, SCCPDH

Column: 41598_2020_74625_MOESM3_ESM.xlsx-Supp_Table_2-Unnamed_192
Caption: Supplementary Tables
Genes (6): SUMO1, SRSF7, TRPM4, VPS37A, SCD, PGAM1

Column: 41598_2020_74625_MOESM3_ESM.xlsx-Supp_Table_2-Unnamed_193
Caption: Supplementary Tables
Genes (6): SUMO3, PHPT1, WBP4, SCP2, SS18, TXN2

Column: 41598_2020_74625_MOESM3_ESM.xlsx-Supp_Table_2-Unnamed_194
Caption: Supplementary Tables
Genes (6): BUD23, SCRN3, UBE2B, SUMO1, PIH1D1, SUPV3L1

Column: 41598_2020_74625_MOESM3_ESM.xlsx-Supp_Table_2-Unnamed_195
Caption: Supplementary Tables
Genes (6): PLS3, TATDN3, UBE2D1, SENP5, WDR20, SUMO3

Column: 41598_2020_74625_MOESM3_ESM.xlsx-Supp_Table_2-Unnamed_196
Caption: Supplementary Tables
Genes (6): UBR5, YWHAE, THG1L, SETD7, PNP, SUPV3L1

Column: 41598_2020_74625_MOESM3_ESM.xlsx-Supp_Table_2-Unnamed_197
Caption: Supplementary Tables
Genes (6): ZAP70, SLC25A12, POLR2F, TATDN3, THUMPD1, UBXN7

Column: 41598_2020_74625_MOESM3_ESM.xlsx-Supp_Table_2-Unnamed_198
Caption: Supplementary Tables
Genes (6): UEVLD, SLTM, TKT, POP4, THG1L, ZC3H12A

Column: 41598_2020_74625_MOESM3_ESM.xlsx-Supp_Table_2-Unnamed_199
Caption: Supplementary Tables
Genes (6): SMYD2, POSTN, THUMPD1, ZNF214, TLR3, URAD

Column: 41598_2020_74625_MOESM3_ESM.xlsx-Supp_Table_2-Unnamed_200
Caption: Supplementary Tables
Genes (6): TKT, PPP1R13L, ZNF226, URM1, SNUPN, TOP1

Column: 41598_2020_74625_MOESM3_ESM.xlsx-Supp_Table_2-Unnamed_201
Caption: Supplementary Tables
Genes (6): TRPM4, TLR3, SPSB1, ZNF572, PRDX1, USP10

Column: 41598_2020_74625_MOESM3_ESM.xlsx-Supp_Table_2-Unnamed_202
Caption: Supplementary Tables
Genes (6): TOP1, SPSB3, ZNF574, USP19, TXN2, PRDX3

Column: 41598_2020_74625_MOESM3_ESM.xlsx-Supp_Table_2-Unnamed_203
Caption: Supplementary Tables
Genes (6): ZNF593, VGLL4, UBE2B, TPR, SQSTM1, PRKAA1

Column: 41598_2020_74625_MOESM3_ESM.xlsx-Supp_Table_2-Unnamed_204
Caption: Supplementary Tables
Genes (5): SRSF12, PRKAG2, VHL, UBE2D1, TRPM4

Column: 41598_2020_74625_MOESM3_ESM.xlsx-Supp_Table_2-Unnamed_205
Caption: Supplementary Tables
Genes (5): VPS28, PRPSAP1, UBR5, TXN2, SRSF7

Column: 41598_2020_74625_MOESM3_ESM.xlsx-Supp_Table_2-Unnamed_206
Caption: Supplementary Tables
Genes (5): VPS37A, PSAP, SS18, UBE2B, UBXN7

Column: 41598_2020_74625_MOESM3_ESM.xlsx-Supp_Table_2-Unnamed_207
Caption: Supplementary Tables
Genes (5): SUMO1, PSMB7, WBP4, UEVLD, UBE2D1

Column: 41598_2020_74625_MOESM3_ESM.xlsx-Supp_Table_2-Unnamed_208
Caption: Supplementary Tables
Genes (5): PSMC3, UBR5, SUMO3, URAD, BUD23

Column: 41598_2020_74625_MOESM3_ESM.xlsx-Supp_Table_2-Unnamed_209
Caption: Supplementary Tables
Genes (5): SUPV3L1, PSMD4, WDR20, URM1, UBXN7

Column: 41598_2020_74625_MOESM3_ESM.xlsx-Supp_Table_2-Unnamed_210
Caption: Supplementary Tables
Genes (5): PSMD9, YWHAE, TATDN3, UEVLD, USP10

Column: 41598_2020_74625_MOESM3_ESM.xlsx-Supp_Table_2-Unnamed_211
Caption: Supplementary Tables
Genes (5): PTBP1, URAD, ZAP70, USP19, THG1L

Column: 41598_2020_74625_MOESM3_ESM.xlsx-Supp_Table_2-Unnamed_212
Caption: Supplementary Tables
Genes (5): VGLL4, URM1, ZC3H12A, PTGES, THUMPD1

Column: 41598_2020_74625_MOESM3_ESM.xlsx-Supp_Table_2-Unnamed_213
Caption: Supplementary Tables
Genes (5): VHL, TKT, PTGR2, USP10, ZNF214

Column: 41598_2020_74625_MOESM3_ESM.xlsx-Supp_Table_2-Unnamed_214
Caption: Supplementary Tables
Genes (5): TLR3, USP19, VPS11, NECTIN2, ZNF226

Column: 41598_2020_74625_MOESM3_ESM.xlsx-Supp_Table_2-Unnamed_215
Caption: Supplementary Tables
Genes (5): VGLL4, TOP1, ZNF572, RAB11B, VPS28

Column: 41598_2020_74625_MOESM3_ESM.xlsx-Supp_Table_2-Unnamed_216
Caption: Supplementary Tables
Genes (5): ZNF574, RAB2A, VPS37A, VHL, TPR

Column: 41598_2020_74625_MOESM3_ESM.xlsx-Supp_Table_2-Unnamed_217
Caption: Supplementary Tables
Genes (5): TRPM4, RAC1, VPS28, WBP4, ZNF593
